Gene lists read by software from the paper's tables and supplementary files (Rummagene). Names were converted to human gene symbols, whatever the organism studied; row order is not kept.

Genes (5): IL13, CCL2, IL10, IL6, CCL17
Column: molecules-24-03094.nxml--Chemokine_and_Cytokine
Caption: as an internal control. The sequences of the PCR primers used are shown below (**Table 3**)  PCR primer used in this experimentMDCTARCIL-6IL-8IL-10IL-13MCP-1COX-2

Genes (6): IL10, IL13, CCL2, PTGS2, IL6, CCL17
Column: molecules-24-03094.nxml--Gene
Caption: as an internal control. The sequences of the PCR primers used are shown below (**Table 3**)  PCR primer used in this experimentMDCTARCIL-6IL-8IL-10IL-13MCP-1COX-2

Paper: PMC6749265
